Paper: PMC13693335
Source: Rummagene, which extracts columns of genes from supplementary tables. Genes are given as human symbols even where the study used another organism, and not in the table's order.

Column: mmc1.xlsx-Sheet1-Gene_name_primary
Genes (559): CLIP1 SEC22B FERMT2 LARS1 PPL PSMD4 EIF3H OAS3 SH2D4A XRCC5 ABCF2 PPP1CB CASP14 CCT5 G3BP1 KRT7 GART SDHA MARS1 FAF2 RNMT PON2 UBR4 RPS6KA1 LGALS1 LIMCH1 NT5E MYO1C DHX36 TMOD3 PYGB UGDH STXBP1 EBNA1BP2 ESYT1 ITGB1 PSME2 FXR1 AKAP12 EMC3 FEN1 KYNU SEC24C ATP6V1B2 PHGDH BAG2 EPB41L1 SEC63 ALDH3A2 HSD3B2 SMC4 PAFAH1B1 CSPG4 DIAPH1 PPP2R1A BAG1 MRPL44 ARHGAP1 CCT2 SORBS2 CANX KRT4 NXF1 COPB2 PLS3 AP2A1 DTX3L UHRF1 PALLD XRN1 SLC3A2 PAPOLA IPO4 ROCK2 PLA2G4A NAP1L4 AGFG1 EPS15L1 HNRNPLL HUWE1 IRS2 CSRP1 DAZAP1 DVL2 SSR4 EMC1 TUBB DARS1 KPRP HYOU1 DYNC1H1 SMARCC1 PDLIM5 PRPF4 LRPPRC STAT3 AHNAK2 GOLGB1 RPAP3 GRWD1 PLOD1 UBE2O S100A7 CCT6A MCM7 IMMT TXNL1 PPP1R9B PTBP1 EIF2S3 HADHA CALD1 YWHAE NUP88 ACTB SLFN12 RANBP2 PSMD12 CYFIP1 FLNB SORBS1 VIRMA AKR1C2 COIL PRDX5 SWAP70 NEK9 MRPL45 OAS2 TJP2 RPS20 EIF5A TARS1 XPO1 CORO2A GCC2 BASP1 CYB5R3 POLR2B SERBP1 SPTAN1 DOCK7 UBAP2 DNMBP PSMD3 NUP210 USP7 HELZ2 ANKRD17 SNRPF CUL4A MATR3 GARS1 EIF4A3 MAPRE1 ASNS NCBP1 THOC6 CORO1C MAPK1 BTF3 THOC2 HMGN1 EIF4A1 PFKP RBM15 KRT2 HMGA1 ARHGAP17 MYOF NOP58 NOMO2 ATP2A2 RCN1 SEC23B DDX5 SF3A2 MRTFB BRAP VAPB AP2B1 PIP IPO5 DNAJA3 WDR11 MYO10 ELP4 LRRC59 COPG1 HSPD1 RPL10 SUGT1 EIF3L PIH1D1 RAI14 POR NUP205 PSMD11 MRPL4 TRIP13 IFIT5 PSMD2 GOLGA2 TPM4 PLEC GNAI2 NFKB2 PCBP1 NIBAN2 NCAPD2 GTF2E2 HNRNPF SUPT16H NSF ACO2 KRT18 CDV3 PYCR1 NACA NEXN FNDC3A DDX1 KRT13 RTN4 DKC1 MAGOH FSCN1 EZR DHX30 H2AC20 RPP30 SVIL PRPF8 PPP1R18 G3BP2 SAMHD1 IFIT3 PSMC6 STRAP DSG1 GAPDH KRT5 IGF2R C1QBP SRSF10 NIP7 ZFYVE16 PRSS1 HNRNPH1 HSPH1 EIF3E PLEKHA5 IMPDH2 HSPA1A PSMC3 H2AX ARG1 ARHGEF10 FHL2 TECR PHLDB2 CAVIN1 AGRN CLTC PPP1R12A VARS1 TRIO HMGN2 KTN1 FBXO30 YWHAQ NAMPT HINT1 GBA1 TTLL12 GOLGA4 JUP HSD17B4 PEX14 PSMD6 HSPB1 DCTN1 NCKAP1 CCDC47 EIF2S1 CSNK2A1 EGFR NANS YKT6 LPP NQO1 DDOST NAP1L1 NUCB1 DSC1 HAUS6 SAFB EIF5 CALU MISP DNAJC13 AAK1 P3H1 DSP EMD GFPT1 MID1IP1 KARS1 LUZP1 BRIX1 MAT2A RAB14 RPA3 VIM HNRNPDL PLOD2 LSG1 DDX27 SQSTM1 LMO7 TCP1 STOML2 BTF3L4 DST RAB1A MYL12B SEC24A TBL3 USP9X ACLY PDLIM7 ABCE1 TNS3 ASPH NPLOC4 DNAJA1 HSP90B1 YWHAG IFIT2 USP39 EIF4G2 CAD HSD17B10 IFI16 DNAJC21 SCRIB MPRIP CFL2 UPF1 PSMD1 UMPS ADNP DDX21 IMPDH1 ERC1 RPL23 KRT78 TPM2 TRA2B CCT7 EPS15 EPPK1 ALDH18A1 USP14 SHTN1 ITPR1 LRRFIP1 CFL1 ATP6V1A GDF15 GOLGA3 ASCC3 PCBP2 RCC1 KPNA4 THOC5 EMC2 AHCYL1 ANKS1A CDKAL1 EIF2AK2 MACROH2A1 EIF3C ABCD3 KPNB1 PRUNE2 RACK1 HSPG2 RRM1 PRDX3 EHD2 RBBP4 KRT10 STAT2 MYO6 CHORDC1 ESYT2 HDLBP CCT3 CAPZA1 SPECC1L KHSRP DECR1 DHRS7 SUPT5H CKAP4 SMC2 PGAM5 SCFD1 NRBF2 EIF3M RTRAF NAA15 MARCKS GSTM3 CDC42 MX2 NSUN2 DBT PSIP1 LMAN1 S100A9 GRPEL1 RPS12 RPN1 SKIC8 EFTUD2 KANK2 FAM120A CLUH RPN2 AGPS LGALS3BP IFIT1 RPL7A PUM3 PDE3A ATP1A1 ABCF1 PDE4D PSMD7 HADHB PSMD13 ACTA2 PDXDC1 MRPL15 BAG3 EIF3A CTPS1 PKP1 COBL RPL12 DHX29 COPB1 EIF3G ABLIM1 UBXN4 HDAC2 VAPA PSMC1 TPM1 UTRN CAND1 TGM3 VCPIP1 PRP4K TAP1 RCN2 EIF3I DCTN2 HNRNPA0 COPA IARS1 DDX20 ASAP1 WDR1 NUDC ABI1 TRIM25 PSMC2 TES RRBP1 EIF3B SPAG9 PXN RBM3 PRMT7 ALDH1B1 TUFM PSMD5 ELAVL1 AARS1 IGF2BP3 UQCRC2 AIMP2 PSMC4 CAP1 WDR3 NMT1 TFRC TKT MFF DNM1L EMC7 CBX5 CNOT1 OGA GAPVD1 USP5 EMC8 PMEL SERPINH1 CTSD EEF1A1 CKAP5 IPO7 DSTN TWF1 KRT17 TJP1 CPSF1 KRT8 SPTBN2 RIGI SNRNP200 AUP1 HSPA4 SRPK1 CACYBP PREB PDCL3 CSDE1 CCT4 SNRNP70 RPL30 CPS1 SPTBN1 FLG2 PTPN1 CTR9 IQGAP1 ATIC APRT CACNA2D1 XRCC6 ACSL3 RPS7 TRAP1 GSPT1 RANGAP1 KIF5B PSMC5 VDAC3 GALNT2 PALM2AKAP2 CNP SYNPO ACTR1A P4HA1
